Paper: PMC6029839
Gene lists read by software from the paper's tables and supplementary files (Rummagene). Names were converted to human gene symbols, whatever the organism studied; row order is not kept.

Column: CAS-109-2199-s006.doc-0-shRNA_sequences
Caption: The oligonucleotides shown in Table **S2**  Click here for additional data file
Genes (13): HPRT1 HES2 PRND PTPRZ1 HEY2 POSTN ATF3 GFAP PDGFRA BMI1 FABP5 USP22 S100B

Column: CAS-109-2199-s006.doc-0-shRNA_sequences_1
Caption: The oligonucleotides shown in Table **S2**  Click here for additional data file
Genes (12): BMI1 POSTN PTPRZ1 HES2 USP22 HPRT1 PDGFRA HEY2 FABP5 S100B ATF3 PRND
